Paper: PMC11676150
Source: Rummagene, which extracts columns of genes from supplementary tables. Genes are given as human symbols even where the study used another organism, and not in the table's order.

Column: ijms-25-13720.nxml-Table_2-Unnamed_0; ijms-25-13720.nxml-Table_4-Unnamed_0
Genes (7): IL6, VEGFA, IL4, EGF, CCL2, IL10, IL2
